Paper: PMC10279740 (part 2 of 2)
Source: Rummagene, which extracts columns of genes from supplementary tables. Genes are given as human symbols even where the study used another organism, and not in the table's order.

Column: 41598_2023_36900_MOESM4_ESM.xlsx-g_all_shared-gene
Caption: We parsed all known common SNPs (MAF ≥ 0.05; dbSNP154**3**)  Supplementary Table 3
Genes (473): UNC79 SELL PRPF8 B4GALNT1 NAGLU ADAM33 IGF2R NELFE SERINC2 OMD ADAMTS13 F2R MAP3K3 CFL1 NUP133 TNPO1 OIP5 APBB1IP CYB5A NPC1 NUS1 H6PD CTSS DPM2 NME1 MAP3K5 CENPH RHBDF2 ERC2 CCL15 NUP42 HLA-DPA1 FLT4 GTF2H1 ST3GAL4 MCM6 SIRT3 TYMP ATP5PD REST HLA-DQA1 SLIT1 CACFD1 MTMR9 SIRPB1 NEK4 TSPO PTPN1 PGAP6 ENO1 DOK7 PPFIA1 TFIP11 AUTS2 LAMC1 DYNLL2 CSNK2B NPC2 GALNS TOP3A GPC5 ERCC3 MASP1 SEMA3F VARS2 AP2S1 TACC3 FDFT1 CDA MET PPP1R12A CHST13 CENPP MAK16 TNFRSF10A SCP2 MMAB SGIP1 GFM1 CNTN2 RPL28 ACACA FADS1 TUBB3 ARHGAP27 CHPT1 IL10RB PRRC2A LILRB1 S100A12 DPP4 PPP5C ADAM10 CPLX1 SLC1A7 STAT2 CTSB SUPT3H NCAPH2 NDST2 CANT1 GDI2 ITGAL CXCR6 F11 ARNT SKIC2 CANX SPHK2 CST7 LSM7 ELL GGCX HORMAD1 RABEP1 CCHCR1 NCAM1 PLTP MMP1 CD244 ALOX5 IL17RA TYK2 BMPR1A PRKAB1 MAPRE1 ITPKC TYRO3 ARRB2 LRRC4C CFI BBC3 RBP4 NAA38 LIPC SPC25 DEFB1 MKS1 PHF11 GCNT2 HLA-DQB1 MFAP2 KANSL1 HSD17B8 CHI3L1 HKDC1 MARK3 MTMR3 ARL3 PRTN3 SSPN CPA5 SURF1 SFTPD IPPK DARS1 MFGE8 KLK14 FCER1G PPT1 AGRN CAT ZNF384 ABHD12 GPX7 TXNDC5 BAG6 KANSL2 C1GALT1 CSF1 SEMA4D TRAF1 NOC3L ABHD16A SPINK1 UNC5C PAK2 PTK2B KLRC2 ATP1B3 PAFAH1B2 FLOT1 F10 RPS6KA1 ADCY5 ARPC2 POU5F1 AANAT GAK APBB1 CD226 RCSD1 POLR2E SLITRK3 ZFAND2B CA13 MCCC1 GTF2E2 CRK TRAPPC6B IL12RB1 TRAP1 CASP8 PILRB USP7 TLR4 TNKS2 CHTOP C4BPA IQGAP1 ZNF592 OPTN PAX8 NAP1L4 MAPK3 RRM2B CDC16 ZC3H13 MTMR2 PAG1 JAM3 MICA NID2 PPP6R2 ARVCF SIGLEC9 CRIPTO SNAP29 RET TREM1 CPXM1 RAB2A HBS1L IDUA STX8 SLC47A1 EPS15L1 LRRC2 GNA12 AMPD3 ITIH4 PARVB CACNA1G RTN4 RPS26 RMND5A ITPA TIE1 KCNMA1 BIN1 CFD KIR2DL4 TNXB MICB DDR1 PLXNA1 HLA-B WNT3 JAZF1 FANCA IL33R CDH23 SMAD5 EFEMP2 ELF5 GTF2A1 PRSS57 NDST1 ETV7 SHMT1 BEND7 PPID CXCL2 JAK2 HLA-DRB1 IGLL1 PI4KA ARHGEF11 GAA IL1R1 PLEKHM1 CCND3 PSMB1 POR MC1R CBLL1 RPP25 LSP1 ST3GAL6 ANXA3 ANAPC4 CA3 IRS1 MAPT PTPN4 RUVBL2 ABO RMC1 CAMTA1 LRRC4 AK9 CCR5 MECP2 RMI1 CTU1 LIN37 SERPINA10 GYS1 PLXNB2 ATG14 ACTN3 SYK JAK1 KCNQ1 SETD2 TTC19 HPSE NPNT LY75 ECI2 CBX8 NOTCH4 GCK ACE KLC1 CBL RAD52 EGF PES1 LEPR CCL17 LIN52 DPP9 RIC8A LRP4 ACTN4 PCCB TIMMDC1 NINL CNTNAP1 PPIP5K2 THBS2 DPP7 MSH2 RPL13 COCH PDCD1LG2 STX4 HIBCH FUT8 MED22 LAMC2 NCAPD2 VCP MSH5 HSPA4 COL23A1 LTBR F5 KIR3DL1 NME2 PTPRS CAST KLHL7 MUS81 ACO2 UNC13B UBE2D3 YWHAB NCOR1 PDLIM1 HLA-DPB1 NFIC ATF6B USP34 STYXL1 CATSPERG IL15RA ITGA4 GOT2 TSC2 ACTR8 CTSH ADAM15 XPO6 RGS12 MMP7 CD40 CKB XBP1 PLCD3 NAGK SLC25A17 TRIM10 KLK5 FIS1 SYNRG USF1 SREBF1 KLRC1 PEX6 CSK PRIM1 EPO PSAP PDLIM4 ACOX3 KLRK1 C4B ARG1 PRPF4 ELK4 IL18RAP PLCE1 NLRC4 DDX39B ARSB TGM2 MYBPH IFNLR1 GNB3 CYP8B1 ADK FADS2 EP300 BCKDHA INPP5B FREM1 KDELR2 PSORS1C1 PVR BPI FCER2 ACKR3 IP6K3 APEH HPX NRP2 B9D2 FANCD2 AHI1 IGLON5 ENTPD5 LGALS9 FLNA PTCH1 ADCY9 C5 YIPF1 TMEM81 AP1G2 HLA-C IFNAR2 GSK3B CNTN1 CLOCK HSD17B12 PPCDC PILRA SGPL1 AMN VPS16 EEF1AKMT2 CASP10 CKAP5 ERI1 F7 ATP1B2 KIR3DL2 MBOAT7 FCN1 IRF4 RPS9

Column: 41598_2023_36900_MOESM4_ESM.xlsx-h_severe_coronary-gene
Caption: We parsed all known common SNPs (MAF ≥ 0.05; dbSNP154**3**)  Supplementary Table 3
Genes (123): A4GALT TOP3A IDUA SPTBN1 SHMT1 GBA1 SFTPD HLA-B RAB8A ST3GAL4 NDUFV1 NME2 ACADVL PNRC2 HLA-C GRN PPT1 GTF2H1 NPC2 MICB CFHR1 SP1 KAT8 CD46 HLA-DOB PPCDC ANAPC4 MFAP2 SNRPC POU5F1 PLTP ABO MRPL21 NSF HLA-DQB1 EFTUD2 CNTNAP2 HLA-DQA2 YWHAZ NOD1 PSMB5 SUFU PRKAR1A ELP5 PLCD4 HRAS CAT CD36 GP6 NME6 CDK10 SCN2A POLR3B KANSL1 HIBCH C1GALT1 ADAMTS13 ITIH4 WNT3 DYNLT2B ELP3 GAA PGAP6 SF3A3 AMT MRAS IQGAP1 HBS1L PSORS1C2 RABEP1 CRELD2 CHPT1 PLXNA1 GNAO1 HLA-A RBM6 CCHCR1 LIN52 CHMP3 YEATS4 TYMP NR3C1 NBN RAD52 RGS19 TOM1 ACHE DHX32 SENP2 HSD17B12 ERCC3 BARD1 CERS4 PRKD2 ABHD12 HLA-DPA1 PILRA MAP2K6 BTRC HLA-DQB2 RMC1 IRF2BP1 CSTB BABAM2 UPF3A ANAPC13 MICA IL17RA MIF CDC25A STX1B PSORS1C1 HOXC6 HLA-DRB5 HLA-DRB1 TMEM231 STK24 AS3MT SKIC2 RPS8 HLA-DQA1 GPX7 SUMF2

Column: 41598_2023_36900_MOESM4_ESM.xlsx-i_hosp_coronary-gene
Caption: We parsed all known common SNPs (MAF ≥ 0.05; dbSNP154**3**)  Supplementary Table 3
Genes (90): MFAP2 CCHCR1 HLA-DQB2 SNRPC RPS26 HSD17B8 KANSL1 MRPL21 FAS SMARCE1 POU5F1 CFAP251 CDK10 MICB SHMT1 APBB1IP EFTUD2 AMT PPP1R14B DHX32 PSMB5 GRN RGS14 ARL17B PILRA IDUA BANF1 NME1 TCF19 SUFU ANAPC4 GRPEL1 KAT8 NSF TMEM231 EEF1AKMT2 MGAT3 TRAF1 COQ5 MAP2K5 RBM6 RBL2 FLRT2 IFT38 IL20RA ST3GAL4 HLA-DRB1 CD40 ST3GAL6 AS3MT CASP7 HLA-B MAP3K11 PLEC HLA-DQA1 CD244 WNT3 CSE1L DYNLT2B IL17RA RAB8A STX1B NUP85 STX7 HLA-DQB1 MICA NOD1 A4GALT IRF2BP1 INO80E GNG7 GPR37 FDFT1 GAA MSL1 ZFP57 RGS19 TOM1 PSORS1C1 SFTPD CNTNAP2 YWHAZ IQGAP1 HLA-C CACNA1D FDX1 DHODH HLA-A ITIH4 PILRB

Column: 41598_2023_36900_MOESM3_ESM.xlsx-a_Severe_eQTLs-gene
Caption: Proteins that interact within networks are more likely to contribute to a specific cellular process**2**  Supplementary Table 2
Genes (78): PTPRS XRCC6 HLA-B CDH15 POU5F1 LYNX1 CCDC171 SLC6A20 TRAPPC13 FBRSL1 MAPT TBC1D5 PSORS1C2 RFX2 SEC14L1 CLASP1 ELF5 PSORS1C1 KIF6 ACSF3 KANSL1 ATP5PO LZTFL1 TRIM37 SFTPA1 IL10RB HLA-DPB1 ZNF627 TRIM23 CAT SLC50A1 IFNAR2 ARMH4 PLEKHM1 COL14A1 CLK2 FYCO1 CXCR6 UBE2E2 SGTB CCHCR1 DPP9 CLEC1A ATP11A NSF PLCD3 SFTPA2 MTX1 SFTA2 CCR2 KIF15 POLD1 CCR1 FLNB HLA-DQB1 SMARCA4 CENPK OAS1 ATRNL1 CCR5 FOXP4 PSMD3 SLC38A10 ZNF778 ZGLP1 TYK2 PPWD1 VAV2 SLC22A31 ZNF534 CCR3 SHLD3 CFAP77 ZNF528 HLA-C MUC5B ABO WNT3

Column: 41598_2023_36900_MOESM3_ESM.xlsx-b_Hospitalised_eQTLs-gene
Caption: Proteins that interact within networks are more likely to contribute to a specific cellular process**2**  Supplementary Table 2
Genes (91): SENP7 MAK ZCCHC4 TYK2 CLASP1 ACSF3 LSAMP CCR1 MYO1C HLA-A MAP3K14 ANAPC4 PITPNA KIF15 MAPT CEP97 FYCO1 FBRSL1 PLCD3 IL10RB CCR3 ANO2 PTPRS WWOX MYO1F OAS1 PLAC9 SEC14L1 VAV2 PSORS1C2 DPP9 SFTPA2 SCN3A LZTFL1 MUC5B SURF6 CCR2 ATP5PO CCR5 CCHCR1 ACAP2 CAT PDE7B PLPPR1 RPH3AL HLA-DRA CDH15 DNER NXPE3 CLDN14 PSORS1C1 HLA-B IFNAR2 SLC6A20 SFTPA1 ATP11A RAB2A ATRNL1 FOXP4 ARMH4 ABO UBE2E2 HLA-DPA1 DDR1 HLA-C CYP4B1 SLC25A44 ZNF778 LRRC2 CFAP77 ELF5 PLEKHM1 RGS5 SLC38A10 SPEF2 FLNB WWC1 CXCR6 MTX1 PRAM1 PSMD3 WNT3 ATP13A5 RAD50 NSF PRSS23 SLC22A31 SERPINF1 SFTPD KANSL1 AUTS2

Column: 41598_2023_36900_MOESM3_ESM.xlsx-c_Max_Exp_Lung_eQTLs-gene
Caption: Proteins that interact within networks are more likely to contribute to a specific cellular process**2**  Supplementary Table 2
Genes (7): ATP11A SFTPA2 SFTA2 CLEC1A SFTPD SEC14L1 SFTPA1

Column: 41598_2023_36900_MOESM10_ESM.xlsx-a_b2_brain-gene; 41598_2023_36900_MOESM10_ESM.xlsx-b_b2_brain_gwas_pathways-gene
Caption: and 124 proteins within the expanded protein interaction network (Supplementary Fig. 15; Supplementary Table **9**)  Supplementary Table 9
Genes (18): HSD17B12 DYNC1I1 WDR12 CDC25A COG5 IL1RN NT5C2 DAB1 GOSR2 CDH13 AMT PLCE1 CDK5RAP2 NOTCH4 CLOCK HTRA1 ERBB4 PDE4D

Column: 41598_2023_36900_MOESM10_ESM.xlsx-c_b2_brain_ppi-geneA
Caption: and 124 proteins within the expanded protein interaction network (Supplementary Fig. 15; Supplementary Table **9**)  Supplementary Table 9
Genes (107): CYTH1 LTF RAPGEF6 FOXO3 PLEKHA1 SCFD1 RAP1A IL12RB1 POU5F1 ATP2A3 MUC1 RAP1B CCHCR1 SPEF2 FASN NRG1 TCF19 CTNNB1 EGFR RAP2B DYNC1LI1 SCD TRDN CCNB2 RAB28 STX5 PKN1 LRRC1 DCK LRRFIP2 IL1B LRP8 THADA APOE SIRT1 RBM19 ATP2A2 USO1 LRRC2 SOD2 CLU IL1R2 ACACA EBNA1BP2 RWDD1 ARF1 ALDH7A1 PES1 RAPGEF3 MUC5B COG8 IL10 RHOA IRAK2 IL1R1 ZC3H15 TYK2 RAB7B RAP2A DRG2 FBXL2 CCNB1 PTAR1 RILP GBF1 WNT3 ADK FTSJ1 SH3KBP1 ADIPOQ SOCS1 SREBF1 ERP44 YKT6 RAP1GAP ACSF3 MYD88 DRG1 ADA RAB7A STAT5A DDX49 RIC1 GLDC FYCO1 ITPR1 SENP7 GOSR1 CCDC82 HRC CBL ARMS2 AKAP9 PIK3R2 LRRN2 AGXT2 CAT ZCCHC4 IL10RB SEC22B JAK2 PTPN13 BOP1 ARHGAP27 GRB2 BLNK DLG4

Column: 41598_2023_36900_MOESM10_ESM.xlsx-c_b2_brain_ppi-geneB
Caption: and 124 proteins within the expanded protein interaction network (Supplementary Fig. 15; Supplementary Table **9**)  Supplementary Table 9
Genes (105): STX5 SIRT1 AKAP9 RILP PLEKHA1 ADA RAP1B CCNB1 HRC IL12RB1 LRRC1 DYNC1I1 IRAK2 NRG1 RAB28 USO1 HSD17B12 RAP1GAP COG8 LRRN2 FTSJ1 SREBF1 CDK5RAP2 APOE ERBB4 AGXT2 THADA SCD CTNNB1 PLCE1 ALDH7A1 IL1R1 GOSR2 DDX49 WDR12 RAP2B MUC1 IL1RN SOD2 SOCS1 GRB2 DCK CDH13 MYD88 RIC1 ARF1 RAB7B ADK GLDC GOSR1 RAP1A NOTCH4 CLOCK BOP1 RAP2A GBF1 ATP2A3 TRDN EBNA1BP2 CBL COG5 RWDD1 PDE4D ARMS2 ZC3H15 DRG2 PTAR1 ERP44 YKT6 RAPGEF3 BLNK FOXO3 ITPR1 PIK3R2 CDC25A CCNB2 SEC22B SCFD1 DLG4 SH3KBP1 PKN1 ADIPOQ EGFR RHOA AMT JAK2 STAT5A DAB1 PTPN13 DYNC1LI1 IL1B IL10 LRP8 ATP2A2 CCDC82 IL1R2 TCF19 HTRA1 DRG1 ACACA CLU RAB7A NT5C2 PES1 FASN

Column: 41598_2023_36900_MOESM10_ESM.xlsx-d_b2_brain_ppi_clusters-Cluster_1
Caption: and 124 proteins within the expanded protein interaction network (Supplementary Fig. 15; Supplementary Table **9**)  Supplementary Table 9
Genes (5): CAT SOD2 FOXO3 CLOCK SIRT1

Column: 41598_2023_36900_MOESM10_ESM.xlsx-d_b2_brain_ppi_clusters-Cluster_2
Caption: and 124 proteins within the expanded protein interaction network (Supplementary Fig. 15; Supplementary Table **9**)  Supplementary Table 9
Genes (72): PTAR1 GOSR2 RAP1B EGFR WDR12 ZCCHC4 COG5 LRRC2 AKAP9 YKT6 RIC1 SENP7 POU5F1 DLG4 THADA JAK2 CTNNB1 RAPGEF6 CCDC82 RAP2A RAB28 RAP1A PLEKHA1 LRRC1 ARHGAP27 RAPGEF3 PTPN13 PES1 STX5 ZC3H15 DDX49 RWDD1 PDE4D ARF1 BLNK GOSR1 EBNA1BP2 SH3KBP1 PLCE1 TRDN NOTCH4 STAT5A SOCS1 FTSJ1 RAP1GAP FBXL2 SEC22B HRC TYK2 RAP2B NRG1 SCFD1 DRG1 PIK3R2 GRB2 MUC5B MUC1 COG8 WNT3 RBM19 USO1 CDK5RAP2 DRG2 HTRA1 CBL ERBB4 CYTH1 ARMS2 ATP2A3 ATP2A2 GBF1 IL12RB1

Column: 41598_2023_36900_MOESM10_ESM.xlsx-d_b2_brain_ppi_clusters-Cluster_3
Caption: and 124 proteins within the expanded protein interaction network (Supplementary Fig. 15; Supplementary Table **9**)  Supplementary Table 9
Genes (6): RAB7A DYNC1I1 FYCO1 DYNC1LI1 RILP RAB7B

Column: 41598_2023_36900_MOESM10_ESM.xlsx-d_b2_brain_ppi_clusters-Cluster_4
Caption: and 124 proteins within the expanded protein interaction network (Supplementary Fig. 15; Supplementary Table **9**)  Supplementary Table 9
Genes (5): LRP8 CLU DAB1 APOE LTF

Column: 41598_2023_36900_MOESM10_ESM.xlsx-d_b2_brain_ppi_clusters-Cluster_5
Caption: and 124 proteins within the expanded protein interaction network (Supplementary Fig. 15; Supplementary Table **9**)  Supplementary Table 9
Genes (5): DCK ADA ADK SPEF2 NT5C2

Column: 41598_2023_36900_MOESM10_ESM.xlsx-d_b2_brain_ppi_clusters-Cluster_6
Caption: and 124 proteins within the expanded protein interaction network (Supplementary Fig. 15; Supplementary Table **9**)  Supplementary Table 9
Genes (10): SREBF1 GLDC ACSF3 SCD HSD17B12 ACACA FASN ALDH7A1 AGXT2 AMT

Column: 41598_2023_36900_MOESM10_ESM.xlsx-d_b2_brain_ppi_clusters-Cluster_7
Caption: and 124 proteins within the expanded protein interaction network (Supplementary Fig. 15; Supplementary Table **9**)  Supplementary Table 9
Genes (13): IL10 ERP44 CDH13 ADIPOQ LRRFIP2 ITPR1 IL1R1 IL1R2 IRAK2 IL1B IL10RB MYD88 IL1RN

Column: 41598_2023_36900_MOESM10_ESM.xlsx-d_b2_brain_ppi_clusters-Cluster_8
Caption: and 124 proteins within the expanded protein interaction network (Supplementary Fig. 15; Supplementary Table **9**)  Supplementary Table 9
Genes (5): CCNB1 CCNB2 TCF19 CCHCR1 CDC25A

Column: 41598_2023_36900_MOESM6_ESM.xlsx-a_hosp_lung_druggable_genes-gene
Caption: and 34 genes enriched for “cardiovascular disease” in the lung interaction network (Supplementary Fig. **5**)  Supplementary Table 5
Genes (252): BRCA1 RRM2B TREM1 CD226 SEMA4D RPS6KA1 HLA-C PSEN1 ITK PDCD1LG2 HLA-DPA1 DPP7 GYPC PLOD1 KCNMA1 EPO INSR PSMA4 ST3GAL4 KLRC1 ESR2 IL15RA IL2RA CPXM1 LILRB1 TAS1R3 DDR1 TUBB3 LRPAP1 PTPRS CACNA1G PSAP CXCL2 ADK MAPK3 SIRPA SNAP29 WNT7A CD40 THBS2 ATR NRG4 CAT FCGRT HPSE MPI XBP1 APH1B GALC PLTP CALR HLA-DPB1 CSK MAP3K11 PLAU PSMB9 SLC1A7 HPX ITIH4 CCR1 LAMC2 IL4R CNTN2 ITGA4 CHRNB1 IL10RB ACVR2A HLA-DRB1 LPL MAP2K2 EFNA5 GIPR IGF2R GPX7 ACKR3 HLA-DOB BTD ITGA2 LRRC4 GRK1 IL17RA MAP2K5 FAS IGLL1 PVR KCNQ3 PRKAB1 JAK1 SYK SIRPB1 FLT4 CTLA4 GAA IKBKE TBK1 DST IL12A CD244 SDC2 LIMK1 PLD1 CD151 TRPC6 ATP1B2 KIR3DL2 BTN3A2 DPP4 SCP2 COCH IL16 NOTCH4 LEPR TGFB1 CPA5 F10 PAK2 ADAM10 JAK2 TNKS2 NOD1 TSPO EIF2AK4 WNT3 CTSS PPP5C SLAMF1 MC1R MUSK VCP MAG MAP3K5 IL12RB2 PTK2B STK4 HLA-A HFE TYK2 PDGFC OMD CCR3 PPIA CDC25A HLA-B EGF ACTN4 IL1R1 TGM2 PPID SELL AGRN ATP1B3 FGFR1 MSLN ACVRL1 GSK3B YWHAG KIR2DL4 CCND3 IFNAR2 SLC7A8 CRIPTO RBP4 NID2 KLK5 PSMB5 CDA AMPD3 RYR3 EFEMP2 MFGE8 BMPR2 USP7 LPAR5 PTPN13 TIE1 AGT SIRT3 ADCY5 SFTPA1 MUC5B LAMC1 PRKCA ITGAL RGS12 NCAM1 ARNT TIMP2 RET ITGB5 CCR5 LOXL1 MFAP2 ATP7B ACE LIPC FLNA LRRC4C CASP8 KLRK1 KIR3DL1 DPP9 CNTN1 PSMB1 ITGA1 F2R NAGLU METAP2 SLC7A5 TYMP CASP9 TRAP1 PRKCSH CLCNKB F11 PSMB7 TNFRSF10A IL12RB1 PSEN2 ALOX5 CCL17 SIGLEC9 MAPKAPK5 DEFB1 SFTPD MAPT NEK5 GAK KLK14 KCNQ1 PRPF4 GPC6 RTN4 CAMK1D SLC2A1 NRG1 LTBR ADAMTS13 S100A12 GBA2 PIK3CB KLRC2 EP300 MET BMPR1A JAM3 MUC3A PTPN1 GPC5 ACACA RRM1 NOS3 ALDH2

Column: 41598_2023_36900_MOESM11_ESM.xlsx-a_b2_lung-gene; 41598_2023_36900_MOESM11_ESM.xlsx-c_b2_lung_ppi-level4
Caption: Supplementary Table 10
Genes (34): HSD17B12 ARHGEF18 AGT ADCY9 ACE GTF2I HSPA4 KAT8 C1GALT1 BCAR1 RPS6 GIT2 PRKAG2 PIK3CB RMC1 SPTBN5 NOS3 ADK CAST YEATS4 SND1 CDC16 NAA38 ARPC2 RGS19 ATP8B3 CHP1 VGLL4 CYTH1 KAZN SETD1A KDM2B CKB IFT38

Column: 41598_2023_36900_MOESM11_ESM.xlsx-c_b2_lung_ppi-level0
Caption: Supplementary Table 10
Genes (56): HLA-DRA ATRNL1 ANO2 VAV2 PRAM1 SLC25A44 MUC5B RAB2A CDH15 PITPNA MAPT UBE2E2 ANAPC4 PTPRS DPP9 SLC6A20 PLCD3 LRRC2 ACSF3 IFNAR2 CEP97 WWC1 ACAP2 FYCO1 SPEF2 SFTPD ARMH4 RPH3AL ZCCHC4 WWOX KIF15 MAK SCN3A ATP11A PDE7B RAD50 CLASP1 RGS5 FLNB ELF5 KANSL1 AUTS2 FOXP4 PLEKHM1 MYO1F SFTPA1 MYO1C FBRSL1 SFTPA2 CLDN14 IL10RB HLA-DPA1 NXPE3 CAT NSF DDR1

Column: 41598_2023_36900_MOESM11_ESM.xlsx-c_b2_lung_ppi-level1
Caption: Supplementary Table 10
Genes (124): NTN1 WAS OCLN SLC36A2 ZFYVE27 EVPL RGS6 HERC5 RUSC2 CCDC82 CDC42 GRIA2 CFAP54 ANAPC1 IL10RA SOD2 CFTR TRIP11 PIP5KL1 DCC PRKN KIF11 MUC12 DRG2 JUP LRRC4B RGS4 CCP110 SFTPB APRT WDR5 UBE2V2 CDC23 CDC50A ACACA YWHAZ IFNA2 EOMES BUB1B MCAT DPP7 IL22 CTNNA1 SKAP1 PXN MYO3A KAT8 PTPN14 TFAP2C ATM MYO1C SCN1B CDC50B PHF20 UBE2L6 TJP1 RYBP FYN TRDN AGRN MAPRE1 MAPK3 RNF2 FASN BEST2 ADSL TRIM25 MC4R RGS7 NAA20 KANSL2 FOXP3 PREP CDK5 CLDN16 MCRS1 ARF6 SCN3B TP73 SFTPC RHOA SLC1A7 SCN2A DCK ZYX GATA6 WWC1 RAB7B YAF2 LAIR1 PIP5K1B MYO18B UBA1 PLCG1 IMPDH2 MYO9A MAPDA SFTPA2 RAB7A SHC1 CEP290 SCN2B PCGF5 SYK CLIP1 XYLT2 BRCA1 YWHAE PTPN11 FRMD6 ALDH7A1 AK3 ERBB4 SCN4A UBE2V1 FZR1 PIP5K1A PIP4K2A PIP5K1C STRC LATS1 ARF5 GP1BA HLA-DRB1

Column: 41598_2023_36900_MOESM11_ESM.xlsx-c_b2_lung_ppi-level2
Caption: Supplementary Table 10
Genes (150): ATP11C PEA15 ADA CKMT1A CAPN9 EIF2AK2 TLN1 MTOR ATP8B4 PRKAA1 KANSL2 UBE2C PTPN14 METTL25 PLCZ1 SFTPA2 RGS20 ANAPC16 ARHGEF2 NAA50 CDC26 CDC27 PLCD1 RAB7B CYTH3 BLNK NTNG1 PLCH2 ADARB2 PTPN12 UBE2D2 KCTD1 ATP8B2 MSL1 PALB2 GBF1 THADA ESR1 PIK3CB CLDN2 WDR5 PTPN22 ACACA PIP4P2 MCRS1 IFT20 UBE2N LMCD1 TGM5 RING1 PI4KB ERBB3 SCN5A STAT3 RAB7A APRT SDC3 WWTR1 ATP8A2 FAP ADARB1 CDC23 SCN4A NAA15 UNC5C RPS27A FZR1 CBL RGS4 RAB1B CDK5R1 YAP1 DLG4 ADSS1 PRKN NAA25 GNAZ ACE2 PIK3CD PAK2 KMT2A DMD GAB2 MSL3 RYBP PLCD4 GMPS GRB2 SREBF1 ATP8A1 ACTR2 AHI1 MON1A ASH2L PNP TGFBR1 PI4KA KAT5 SLC6A19 KMT2D CRKL FOXO3 PXN VCL HSPA8 TJP1 MYO10 SLC1A7 PDGFRB GJA1 NAA30 SIRPA DSG2 WAS SCN2A GP9 PARK7 PTK2 MON1B GNAQ RNF2 CNGA2 DPP4 MSL2 EZR BCOR ALDH6A1 AK9 RBBP5 BUB1 PHF20 IRF1 ANAPC2 UBE2D1 MYO6 CSK KANSL3 CKMT1B ANK3 KIF24 RPL8 PCGF1 KDM6B MUC7 HRC YAF2 SETD1B NT5C2 NAA16 DST

Column: 41598_2023_36900_MOESM11_ESM.xlsx-c_b2_lung_ppi-level3
Caption: Supplementary Table 10
Genes (100): BTK ADCY3 CGN PIK3R1 CALM1 RBBP5 TBC1D20 ARHGEF6 PCGF1 PRKAB2 ARPC5 CAPN2 LRRC4 MON1B AMPD2 PIK3R2 AMPD1 TEAD1 MAD2L1 ANAPC7 CALML3 IFT54 PTK2B GAMT GIPC1 RGS20 GNAZ PRKAB1 CD151 ANAPC13 SNCA PIP4K2B KANSL3 PHF20 ACE2 PIP5K1B SLC6A8 DNAJC3 PIK3R5 BAG2 RPSA ARPC5L AKT1 REN CCZ1 STUB1 SLC9A1 NAA30 BAG1 RAPGEF1 AGTR1 SPTBN4 CAV1 ARF1 AGT SRC PRKAA1 NAA35 JAZF1 ASB9 ADHFE1 RPL29 PXN MORF4L1 CRKL NT5E STIP1 PTPN12 FRMD4B TEAD4 PNP PIK3R3 MME ASH2L TFAP2B AMPD3 EPC1 APRT ADA BCOR CRK ACTR2 PTK2 SCD TNS1 CCZ1B GALNT14 ARPC1A CAV3 ANAPC11 CXXC1 PPL DNAJC6 CKM NPHP1 NEK2 RPS27 WDR82 RPS6KB1 ING3

Column: 41598_2023_36900_MOESM11_ESM.xlsx-d_b2_lung_ppi_clusters-cluster1
Caption: Supplementary Table 10
Genes (365): WWC1 ARF5 MAD2L1 YEATS4 METTL25 TFAP2C SREBF1 ADARB1 RPS6 UBE2D1 LRRC4 IFNAR2 NXPE3 DSG2 PREP RPS27A HSPA4 ANAPC2 CDK5 AKT1 UBE2L6 HLA-DPA1 ATM IFT54 MAPT SKAP1 PARK7 TEAD4 BTK UBE2D2 ELF5 SFTPB CAV1 CALM1 PHF20 CSK PLCD1 RPSA SLC9A1 PALB2 AGT RGS6 MAPDA RAPGEF1 CYTH3 RHOA NTNG1 LAIR1 CKB THADA SPTBN5 PTPRS PIK3CB PIK3R5 TBC1D20 GAB2 ACACA CAPN2 MCRS1 LRRC4B RGS7 RPH3AL VGLL4 MTOR GNAZ SCN5A KAT8 VCL PI4KA ANAPC7 CCP110 MAPRE1 GRB2 BAG1 GIPC1 PIK3R1 GATA6 CFAP54 TEAD1 NOS3 CTNNA1 CDC26 IL10RA DMD ALDH6A1 XYLT2 APRT CDC42 DCC MAPK3 SYK ANAPC16 UBE2C FYN WWOX GP1BA FOXP3 HRC NSF CRKL IFT38 MME FRMD4B SLC6A8 AK3 SFTPA2 CLIP1 ACAP2 PAK2 ACSF3 RGS5 LRRC2 ACE EOMES SLC1A7 ARHGEF2 PRKAG2 JAZF1 JUP CLDN14 PIK3R3 SCN3B MSL3 SCN3A ASB9 WDR82 PRKAB1 CLDN2 PTPN22 ADSL PIP4K2B ESR1 PLCG1 RBBP5 AK9 PRAM1 ACE2 SND1 RAB2A IFNA2 SPEF2 CYTH1 ANAPC11 KCTD1 CAST CBL AGRN RGS20 ZCCHC4 PIP5KL1 KIF24 TJP1 AHI1 WAS PIP5K1A ARHGEF6 SFTPA1 EPC1 RAD50 CGN AMPD1 IRF1 VAV2 KANSL1 PTPN14 GP9 STIP1 PRKAA1 KIF15 RAB1B ANK3 PTPN11 PIP5K1C SLC36A2 MC4R CDC27 IL10RB MSL2 YWHAZ CAV3 PRKN NT5E NPHP1 AGTR1 GBF1 HERC5 ARF1 CD151 TLN1 DNAJC3 KMT2D PITPNA PXN SNCA KAT5 SHC1 ATRNL1 DDR1 UBE2N BUB1 TP73 BUB1B PLCD3 GAMT MYO6 DPP7 SCN2B ARPC5 SLC6A20 MYO10 IMPDH2 SFTPD ARF6 YWHAE MYO9A DST ERBB3 GIT2 FOXO3 RGS4 ACTR2 ARHGEF18 GMPS IFT20 ADHFE1 ARPC1A CKM ANAPC4 NTN1 ANAPC13 PEA15 MYO1F SCN2A PIP4P2 DCK KIF11 CDK5R1 STAT3 FZR1 PLCD4 PIK3CD FAP NT5C2 RPL29 DLG4 RGS19 TRDN SLC25A44 PRKAB2 UBE2E2 SLC6A19 MYO18B MCAT UBA1 AMPD3 FOXP4 UNC5C PTK2 DPP4 PDE7B GJA1 ADK FLNB SETD1A PLCH2 UBE2V1 HSD17B12 CHP1 CNGA2 FASN GTF2I PI4KB SOD2 ADCY9 LMCD1 CRK DPP9 ERBB4 EZR CKMT1B SCN1B IL22 TFAP2B NEK2 ING3 CLDN16 MYO1C SCN4A PDGFRB GRIA2 FRMD6 ASH2L DRG2 CKMT1A PNP DNAJC6 ZYX KANSL3 CDC23 KANSL2 SCD EIF2AK2 REN CLASP1 ADSS1 PIP4K2A TGFBR1 TRIM25 CDC16 BRCA1 PTPN12 HLA-DRA OCLN ARPC2 CEP290 SETD1B HLA-DRB1 SRC SPTBN4 YAP1 HSPA8 GNAQ PIK3R2 ADARB2 ADA AMPD2 CFTR WWTR1 PTK2B BLNK KMT2A UBE2V2 KDM6B RPS6KB1 ANO2 BEST2 MSL1 SFTPC SIRPA CAT PIP5K1B CDH15 ALDH7A1 ARPC5L TNS1 MORF4L1 SDC3 STUB1 ANAPC1 RPS27 BAG2 PLCZ1 LATS1 BCAR1 CXXC1 MYO3A CCDC82 RPL8 STRC RUSC2 CEP97 TRIP11 ADCY3 CALML3 WDR5

Column: 41598_2023_36900_MOESM11_ESM.xlsx-d_b2_lung_ppi_clusters-cluster2
Caption: Supplementary Table 10
Genes (9): YAF2 RNF2 RING1 AUTS2 PCGF5 BCOR RYBP PCGF1 FBRSL1

Column: 41598_2023_36900_MOESM11_ESM.xlsx-d_b2_lung_ppi_clusters-cluster3
Caption: Supplementary Table 10
Genes (10): MON1B CCZ1B CCZ1 RAB7A ZFYVE27 RAB7B PLEKHM1 MON1A RMC1 FYCO1

Column: 41598_2023_36900_MOESM11_ESM.xlsx-d_b2_lung_ppi_clusters-cluster4
Caption: Supplementary Table 10
Genes (5): GALNT14 MUC5B C1GALT1 MUC12 MUC7

Column: 41598_2023_36900_MOESM11_ESM.xlsx-d_b2_lung_ppi_clusters-cluster5
Caption: Supplementary Table 10
Genes (9): ATP11A CDC50A ATP8B3 ATP8B4 ATP8A2 CDC50B ATP8B2 ATP11C ATP8A1

Column: 41598_2023_36900_MOESM11_ESM.xlsx-d_b2_lung_ppi_clusters-cluster6
Caption: Supplementary Table 10
Genes (9): NAA50 NAA20 NAA16 NAA30 NAA25 ARMH4 NAA35 NAA15 NAA38

Column: 41598_2023_36900_MOESM11_ESM.xlsx-d_b2_lung_ppi_clusters-cluster7
Caption: Supplementary Table 10
Genes (6): PPL CAPN9 MAK TGM5 KAZN EVPL

Column: 41598_2023_36900_MOESM7_ESM.xlsx-a_Severe_blood-gene
Caption: that were associated with SARS-CoV-2 hospitalisation or severe phenotype (Supplementary Fig. 1d; Supplementary Table **6**)  Supplementary Table 6
Genes (169): TCF19 LRRC37A RAVER1 PTPN9 MPO CNIH3 CCR3 CENPK PNPLA6 LIMD1 COL23A1 HLA-DQB1 DYM ABHD16A HLA-C EFNA1 CMTM8 SLC12A7 SFTPD SLC12A8 TNRC6B LZTFL1 WNT3 ICAM3 TLK1 DCAF1 CHST11 CCR1 ACSF2 CISD1 BAG6 POMGNT1 CACNA1A NAPSA NUP133 MED27 S1PR5 ADGRE1 RALGPS1 EPS15L1 KSR1 CAMK1D AHCYL2 SACM1L PLAC9 ELL2 CCHCR1 RUVBL1 EXOSC7 KANSL1 CCR5 TRIM37 GBF1 TNXB SKIC2 ACSF3 VARS2 NOTCH4 COL5A3 TYK2 ABTB2 OAS1 MED15 CCRL2 MUC1 TAPBP HLA-DQA2 MICA SLC9A1 DPP9 ULK2 MSH5 RPS26 FOXN3 ATP11A UBTD1 GBA1 AGER LRRFIP1 ICAM5 ADAMTS6 KAZN SPAG16 RAF1 ICAM1 ULK4 MLH1 CCR9 HSF5 CSGALNACT1 MRPS6 ADAM15 HLA-DRB1 RAD51C CAT PTPRS PACSIN1 HLA-DOB ASH1L TMED1 TAP2 PFKFB4 RGS3 ATP5PO ZNF236 SHISA5 NSF MTMR4 DDR1 PRRC2A PFAS SLC22A31 ZNF528 EZH1 NLN FLNB SHFL IFNAR2 TIAM1 ARL17B AP1M2 RNF123 MTMR14 GOSR2 PER2 CXCR6 DCAKD HLA-DQB2 RBMS1 SURF1 EPN2 TNFRSF8 RITA1 MEIKIN NKTR ZNF385D HLA-B CHRNB2 MAP4 MX1 CCR2 XCR1 SDK1 NEK4 THBS3 FBRSL1 SDS PEMT PCED1B RMI2 IGLON5 TAMM41 SLC44A2 PLEKHM1 CACFD1 MICB HEMK1 KCNC3 MSI2 HLA-DQA1 ANKDD1A HLA-DRB5 ABO LYRM7 MED22 OAS3 TCF25 ARL17A STK36

Column: 41598_2023_36900_MOESM7_ESM.xlsx-b_Severe_brain-gene
Caption: that were associated with SARS-CoV-2 hospitalisation or severe phenotype (Supplementary Fig. 1d; Supplementary Table **6**)  Supplementary Table 6
Genes (33): MUC5B FYCO1 POLE POU2F3 CCDC171 LTF KANSL1 LZTFL1 CENPK FBXL2 RBM19 IL10RB CRHR1 HLA-B SHLD3 ARHGAP27 ACSF3 TYK2 CCHCR1 ZNF528 HLA-DPA1 WNT3 LRRC2 ZNF534 CYTH1 CAT MED13L HLA-DRB1 ABO TRAPPC13 SFTPD LRRFIP2 PPWD1

Column: 41598_2023_36900_MOESM7_ESM.xlsx-c_Hosp_blood-gene
Caption: that were associated with SARS-CoV-2 hospitalisation or severe phenotype (Supplementary Fig. 1d; Supplementary Table **6**)  Supplementary Table 6
Genes (166): MX1 TNXB CCR3 TCF25 POMGNT1 FDFT1 KCNC3 KLHL18 SPAG16 CMTM8 NAPSA DDX60 PHAF1 RMI2 PTPN9 NKTR PIK3R4 CACFD1 CCR2 ATP5PO TLK1 TCF19 CCR1 LRRC37A OAS3 PFAS PFKFB4 KANSL1 RITA1 TIAM1 SLC67A1 POU5F1 ARL17A MSI2 BAG6 GBF1 MTMR14 NSF PEMT MED22 SPICE1 SCAMP3 CCRL2 TRIM39 CCR9 IFNAR2 EPHB2 HSF5 SURF1 TMED1 RALGPS1 EZH1 MLH1 HLA-B SACM1L SENP7 SLC22A31 PCED1B MAP4 WNT3 DCP1A HLA-DRB5 MICB TRIM10 INPP5K TNRC6B PACSIN1 PPP6R3 ADAMTS13 ACSF3 LRRFIP1 C2 ZNF502 CACNA1A FOXN3 ZNF385D ABO CXCR6 CAMTA1 SLC12A8 CD86 MRPS22 DPP9 SSH2 NXPE3 RBMS1 ATP11A CEP97 HLA-C BAZ2B ADGRE1 KSR1 SHISA5 CHST11 ICAM1 USP49 CAMK1D SHFL SLCO2B1 IGLON5 SLC9A1 PER2 FBRSL1 AHCYL2 CNIH3 OAS1 CCHCR1 MSH5 HLA-A THBS3 RAB2A MRPS6 SHC1 PRRC2A MYO1C XCR1 NEK4 ICAM3 MUC1 PLEKHM1 TYK2 ARHGAP25 KAZN EPN2 SDK1 SDS CSGALNACT1 GBA1 ULK2 PITPNA ICAM5 RORA CAT LZTFL1 CCR5 ULK4 STK36 RAF1 MED27 NOTCH4 LMNA ARL17B ACSF2 PPP2R2B ACSL6 SPATA32 SURF6 AP1M2 HLA-DQA2 HLA-F DYM MEIKIN SFXN5 RAVER1 DCAKD RUBCN ANAPC4 NUP133 TNFRSF8 FLNB ABTB2 DCAF1 RNF123 VARS2 ANKDD1A ZNF236

Column: 41598_2023_36900_MOESM7_ESM.xlsx-d_Hosp_brain-gene
Caption: that were associated with SARS-CoV-2 hospitalisation or severe phenotype (Supplementary Fig. 1d; Supplementary Table **6**)  Supplementary Table 6
Genes (33): CAT ZCCHC4 LTF EFTUD2 CCHCR1 WNT3 ABO SLC22A5 LRRC2 RBM19 LRRFIP2 IL10RB TYK2 CRHR1 POLR1A MYO1C FYCO1 POLE RAPGEF6 KANSL1 HLA-DPB1 CYTH1 MED13L SFTPD POU5F1 LZTFL1 SENP7 ACSF3 SPEF2 FBXL2 ANAPC4 MUC5B ARHGAP27

Column: 41598_2023_36900_MOESM7_ESM.xlsx-e_Severe_coronary-gene
Caption: that were associated with SARS-CoV-2 hospitalisation or severe phenotype (Supplementary Fig. 1d; Supplementary Table **6**)  Supplementary Table 6
Genes (57): AMPD3 WDR70 PTPRQ TRIM23 PSORS1C1 KANSL1 CABCOCO1 HERC1 HLA-DQB1 ICAM5 ZNF534 NSF HLA-C PPWD1 CDC73 SFTPD ANKRD31 HLA-DQB2 FYCO1 RFTN1 MICA HLA-DQA2 ZNF528 CCHCR1 LRP11 HLA-DQA1 HLA-B ELMO1 IL10RB IL17RD LRP1B CEP350 S1PR5 BSN GASK1A SERGEF WNT3 ABO ADCY5 SLC22A31 TYK2 SLC22A23 POU5F1 PBX3 IRF2BP1 FAM13A GBA1 CRTC3 KCNC3 PSORS1C2 ARHGAP27 HLA-DRB1 ACSF3 SHFL MRPL4 GBF1 PTPRG

Column: 41598_2023_36900_MOESM7_ESM.xlsx-f_Hosp_coronary-gene
Caption: that were associated with SARS-CoV-2 hospitalisation or severe phenotype (Supplementary Fig. 1d; Supplementary Table **6**)  Supplementary Table 6
Genes (63): NMD3 CAT TENM3 CEP350 HLA-A POU5F1 FAM13A SERGEF TYK2 SPEF2 HERC1 LRRC37A FLOT1 LRRC37A2 RTN4 ELMO1 IL17RD PTPRG AP3S2 CCHCR1 IRF2BP1 SENP7 GBA1 MICA BSN IL10RB KANSL1 CACNA2D3 PBX3 AMPD3 CYP4B1 SLC22A23 NCOA2 MRPL4 LPP WDR70 HSD17B8 GASK1A TRPM3 ZFP57 CRTC3 ARL17B ADCY5 PLD1 RAB2A CABCOCO1 SYNE1 FYCO1 LRP1B NSF PTPRQ LRP11 HLA-C GBF1 ANKRD31 RFTN1 CLTRN SLC22A31 WNT3 SFTPD FBXL7 ABO ANAPC4
